Source: Rummagene, which extracts columns of genes from supplementary tables. Genes are given as human symbols even where the study used another organism, and not in the table's order.

Genes (20): ACTA2, ACTC1, ACVRL1, APC, APOB, ATP7B, BMPR1A, BRCA1, BRCA2, BTD, CACNA1S, CASQ2, COL3A1, DSC2, DSG2, DSP, ENG, FBN1, FLNC, GAA
Column: mmc2.pdf-0-Unnamed_0

Genes (20): GLA, HFE, HNF1A, KCNH2, KCNQ1, LDLR, LMNA, MAX, MEN1, MLH1, MSH2, MSH6, MUTYH, MYBPC3, MYH11, MYH7, MYL2, MYL3, NF2, PRKAG2
Column: mmc2.pdf-0-Unnamed_1

Genes (20): OTC, PALB2, PCSK9, PKP2, PMS2, PTEN, RB1, RET, RPE65, RYR1, RYR2, SCN5A, SDHAF2, SDHB, SDHC, SDHD, SMAD3, SMAD4, STK11, TGFBR1
Column: mmc2.pdf-0-ACMGv3

Genes (13): TGFBR2, TMEM127, TMEM43, TNNI3, TNNT2, TP53, TPM1, TRDN, TSC1, TSC2, TTN, VHL, WT1
Column: mmc2.pdf-0-Unnamed_2

Genes (20): ACADM, ACADS, ALDOB, CFTR, CNGB3, CPT2, CYP21A2, DHCR7, DPYD, F11, GAA, GBA1, GJB2, HBB, HEXA, MEFV, PAH, PMM2, PYGM, SMN1
Column: mmc2.pdf-0-CS20

Genes (19): ABCC8, ABCD1, ABCD4, ACAD9, ACAT1, AGA, AHCY, ALDH5A1, ALDH7A1, AMT, AP1S1, ARG1, ARSA, ASL, ASS1, ATP7A, ATP7B, BCKDHA, BCKDHB
Column: mmc2.pdf-0-Unnamed_3

Genes (18): BCKDK, BTD, CA5A, CAD, CBS, CFTR, COQ5, COQ8A, CP, CPS1, CYP21A2, CYP27A1, DBT, DDC, DHCR7, DHFR, DLAT, DLD
Column: mmc2.pdf-0-Unnamed_4

Genes (20): DNAJC12, ECHS1, ETFA, ETFB, ETFDH, ETHE1, FARSB, FOLR1, FUCA1, GAMT, GATM, GCDH, GCH1, GLDC, GLUL, GOT2, GRIN1, GRIN2A, GRIN2B, GRIN2D
Column: mmc2.pdf-0-Unnamed_5

Genes (20): GUSB, HBB, HIBCH, HLCS, HMGCL, HMGCS2, IARS1, IDS, IDUA, IVD, KCNJ11, LARS1, LMBRD1, MAN2B1, MARS1, MFSD8, MMAA, MMAB, MMACHC, MMUT
Column: mmc2.pdf-0-Unnamed_6

Genes (12): MOCS1, MT-CO1, MT-CO3, MT-ND1, MT-ND4, MT-ND5, MT-ND6, MTHFR, MTHFS, MTR, MTRR, NAGS
Column: mmc2.pdf-0-treatID

Genes (20): NAXE, NFE2L2, NPC1, NPC2, OTC, PAH, PCCA, PCCB, PDHA1, PDHB, PDHX, PDP1, PHGDH, PIGA, PIGM, PIGO, PMM2, PNPO, PRPS1, PSPH
Column: mmc2.pdf-0-Unnamed_7

Genes (17): SARS1, SLC18A2, SLC19A3, SLC25A12, SLC25A13, SLC25A15, SLC25A19, SLC2A1, SLC35A2, SLC39A8, SLC46A1, SLC5A6, SLC6A8, SPR, TAT, TCN2, TH
Column: mmc2.pdf-0-Unnamed_8

Genes (48): ACSF3, ACY1, AEBP1, BBS1, BBS9, CAPN3, CD46, COG1, COL4A3, CYP24A1, DST, EYS, FLG, GALT, GAS2L2, GPR179, GRID2, HMGCL, IL17RD, KIAA0586, KIZ, MARVELD2, MED25, METTL23, MPV17, MTMR2, MYO15A, MYSM1, NDUFA11, OPLAH, PHYH, PNKP, PNPLA6, SH2B3, SKIC2, SLC10A2, SLC12A6, SLC25A26, SLC29A3, SLC5A2, SNIP1, STRC, TBC1D7, TMEM126B, TSPYL1, TTN, UBAP1, VWF
Column: mmc3.pdf-0-MME

Genes (51): ABCA12, ACADS, ADGRV1, ALG2, ANO1, ARMC9, ATIC, ATP7B, CEP290, CEP63, CLCN1, CNGA3, COG5, CRB2, CYP21A2, FANCM, FLG, FTCD, FYCO1, GCDH, GJB2, GNRHR, GPR179, HEXA, KIAA0586, KLK4, LRTOMT, MID1, MKS1, MSH3, MUTYH, MYO15A, MYO7A, NCF2, NEK8, OSGEP, PDE6C, PIGN, POLR3A, PRODH, RAPSN, RNASEH2B, SLC26A2, SORD, STAT5B, TMEM260, TYMP, UBA5, USH1C, USH2A, VWF
Column: mmc3.pdf-1-RAD50

Genes (55): ABCB6, ACSF3, AURKC, BSCL2, BTD, CABP2, CEP164, CEP78, CHST3, CLDN1, CLDN14, CNGB1, CNTNAP1, CYP21A2, DCLRE1C, DMGDH, DOCK7, DUOX2, ERCC4, EVC2, F7, FLG, G6PD, GAS2L2, GJB2, HBB, HLCS, HSD17B4, KCTD7, KIAA0753, LZTR1, MAN2B1, MCCC1, METTL23, MMUT, MYO7A, NDUFA6, NIN, PADI6, PGAM2, PI4KA, PKP2, PLD1, PMM2, PNPLA6, RARS2, SCN1A, SLC12A6, SLC3A1, SYNE1, TGFBR1, TMEM237, TRIOBP, TRNT1, WDR73
Column: mmc3.pdf-2-BRAT1

Genes (55): ABCA4, ABCB11, ABCG8, ACADM, ADAMTSL4, ADSS1, AK7, B4GALNT1, BTD, CFAP65, CFTR, CLCN1, CNGB3, COL4A1, COL6A3, DCLRE1C, DGKE, DHCR7, DLD, DNAAF2, DNAI2, DOCK3, DSC2, EDAR, EPG5, FLG, FOXE3, FSHR, FSIP2, GRM1, INSR, KATNIP, KIAA0586, LAMA3, MCPH1, MEF2A, MFRP, NFIB, NSUN3, NTRK1, ODAPH, OPLAH, PAH, PKD2, POLG, POR, PROM1, REN, RIPK1, SECISBP2, SLC7A9, SUCLA2, SYCE1, TRAPPC2, UBE3B
Column: mmc3.pdf-3-MKRN3

Genes (53): ABCA4, ABCB11, ABCC6, ADAMTS13, ARMC9, B3GLCT, BCHE, BRCA1, BRCA2, CAPN3, CNGA1, COL9A3, CPS1, CPT2, DNMT3A, DPYD, EDAR, ERCC8, F7, FBP1, FLG, GBA1, GJC2, GUCY2D, KIF1C, KIRREL1, LAMA2, LMAN1, MAN1B1, METTL23, MMAA, MUTYH, MYO15A, NCF1, NEK8, NUP188, PKLR, PROC, PTHLH, PTPRO, RAD51C, RARS1, RIMS2, SACS, SCN5A, SCYL2, SLC24A1, TECPR2, THOC6, TIMM22, TMPRSS3, TYR, VPS13B
Column: mmc3.pdf-4-BBS1

Genes (55): ABCA1, AP4B1, BCHE, BRCA2, C2, C2CD3, C9, CHEK2, CPAMD8, CUL7, CYB5R3, DCC, DIAPH1, DNA2, DRD4, EYS, FAN1, FGD1, FLG, GALNT3, GFM1, GJB2, GJB4, GORAB, HBB, LTBP2, MEFV, MEGF8, MYL2, NARS2, NLRP12, NPHS2, OBSL1, OCA2, PADI3, PDE11A, PDZD7, PNPT1, PRG4, PYGM, RECQL4, RPGRIP1, SLC13A5, SLC3A1, SNIP1, SOX2, TMEM67, TOP3A, TRIM32, TSHR, TTN, UBE3B, VAMP2, ZMPSTE24, ZNF687
Column: mmc3.pdf-5-TRNT1

Genes (53): ABCG8, AGXT, AICDA, ASPM, ATP6V0A4, BBS10, CC2D2A, CEP290, CEP78, CFTR, DBH, DNAH1, DRC1, DSG1, DSP, DUOX2, EXOSC3, FBN1, FLG, GAA, GAMT, GCDH, GLI1, GP1BA, GSS, HMGCL, IFNGR2, IVD, MEFV, MPO, MVK, NEB, NPHS1, PADI3, PAH, PCK2, PGAM2, PHYKPL, PMM2, POLH, RPGRIP1L, SBDS, SI, SOX18, TEX11, TEX15, TIMM22, TMC1, TMEM231, TRMT1, TTC21A, TTC21B, WDR73
Column: mmc3.pdf-6-WARS2

Genes (48): ADA, ADCY10, ARV1, BPTF, BRAT1, C5, CD36, CEP152, CEP55, CLCN2, CNTN2, COG6, COL6A3, CUL7, CYP4V2, DNAH5, DUOX2, DYSF, EARS2, ERCC4, FANCE, FLG, FSIP2, GOSR2, HBA1, HNF1A, IMPG1, KDM5B, MCCC2, MRPS22, NR2E3, OTOG, PADI3, PAH, PLCE1, PYGM, SACS, SCARF2, SLC12A3, SLC26A4, SLC7A7, SMN2, SPEG, STRC, SYCE1, TACR3, UGT1A1, VWF
Column: mmc3.pdf-7-ACSF3

Genes (50): ABCA4, ABCC6, ADAMTSL4, ADPRS, BCHE, CD36, CFAP58, CNGA3, CPLANE1, CPT2, CYP27A1, DBH, DNAH5, DNAH9, DSG4, EIF2B2, EIF2B4, EXOSC3, FANCA, FANCI, FLG, G6PD, GDAP1, GFM1, GRM6, HBA1, HBB, HMGCS2, ITGA2B, KIAA0586, MPZL2, MYO7A, PIEZO1, PIK3R2, RSPO4, RTTN, SERPINA1, SERPINC1, SLC25A20, SPG7, TARDBP, TCIRG1, TEX15, TG, TMPRSS3, TSEN54, TTN, TTR, VPS33B, VWF
Column: mmc3.pdf-8-PLEC

Genes (26): ANKH, APOE, CAPN3, CRB1, DLD, DLG4, FANCA, FANCM, HOXB13, IMPG1, KIF14, MMACHC, NANOS1, NCKAP1L, NPHS1, PADI3, PCK2, PDE6A, PRKN, RBBP8, RECQL4, RXYLT1, SLC7A9, SYNE4, TTN, UPB1
Column: mmc3.pdf-9-POLR3A

Paper: PMC10958690
